Gene lists read by software from the paper's tables and supplementary files (Rummagene). Names were converted to human gene symbols, whatever the organism studied; row order is not kept.

Genes (6): GAPDH, MMP9, SOD2, TIMP1, MMP2, CAT
Column: molecules-24-01016.nxml--Unnamed_0
Caption: s, followed by a 10 min at 75 °C. The relative mRNA transcription levels (**Table 6**)  qPCR assay sequencesTIMP-1TIMP-2MMP-2MMP-9iNOSCu/Zn-SODMn-SODCATGSH-PxGAPDH

Paper: PMC6470819
